Source: Rummagene, which extracts columns of genes from supplementary tables. Genes are given as human symbols even where the study used another organism, and not in the table's order.

Genes (7): IGFBP2, HGF, CXCL12, CXCL10, IGF2, IGF1, CCL2
Column: v1.xml-Table_3-Protein

Paper: PMC3373018
